Paper: PMC9085833
Source: Rummagene, which extracts columns of genes from supplementary tables. Genes are given as human symbols even where the study used another organism, and not in the table's order.

Column: 41598_2022_11317_MOESM1_ESM.docx-0-Genes
Caption: support its predictive power and the relevance of the remaining candidates (see Supplementary Appendix **S1**)  Supplementary Information
Genes (168): PELP1 CCL20 HRH4 APP G0S2 IL6ST STC1 CCL21 MGP ADRA2C DMTF1 GALR3 SESN2 F2 FCER1A IL2RG GALR2 AKT1 TRIP6 IL6R IGFBP1 FPR3 PRKAA2 GNAI1 NMS LIF KRT5 CNR2 INS CIDEA RORA PPARGC1A CHD7 POMC TAS2R5 GLIPR1 FPR1 LPAR2 IRF3 MTNR1B ALAS1 SMAD4 TAS2R3 NKX2-5 IL6 NPY HNF4G SMARCE1 GHRL TAS2R1 CDKN1B GALR1 EHMT1 UBE2D1 CXCL9 FST PRKAA1 IRF5 UCP2 CCL25 DEPP1 CAV1 BMP7 FTO RETN LRPPRC NR5A1 CHD9 IL2RA GATA2 EBF1 GTF2F1 IL2RB GNG2 UCP3 GJA1 ADRA2B TOMM20 NRIP1 IL12RB1 HSF2 SMAD1 CNR1 SIRT3 LEP SYT5 NR1D1 PTPRA SORBS1 BMP2 INSR ADRA2A IRS1 ARHGDIB ITGAV PPARG GAB2 CCL27 JUN IRF2 NPY2R ACOX1 NR3C1 UTRN PTGS2 MED13L IRF7 TAS2R39 KRT17 ME1 RORB HNF4A CPE ACKR3 FPR2 CITED2 HYLS1 FCER1G GNAI3 RORC YY1 TNFRSF1A NMU PTPN11 FNDC5 IGF1R FKBP1A SMAD7 CRK PPARA IRF4 UCP1 SMURF1 PLAUR TAS2R4 SHC1 SRA1 CDK19 SMAD9 SOSTDC1 IL4R FN1 NR1D2 MTNR1A IGFBP7 SP1 CDC16 NRF1 HRH3 APLNR NTRK1 SP3 MTOR ACSS1 IRF1 NGF BMP5 PYY P2RY4 TAS2R16 GAB1 ACHE CCL28 IRF6 TGS1 ERBB2 PRKAG1 PRKAG2

Column: 41598_2022_11317_MOESM1_ESM.docx-1-Genes
Caption: support its predictive power and the relevance of the remaining candidates (see Supplementary Appendix **S1**)  Supplementary Information
Genes (60): IGF1R MTOR NPY PRKAA1 G0S2 PTGS2 SMAD4 CAV1 SIRT3 IL2RG CNR1 NRF1 GHRL BMP7 FST CIDEA ADRA2A JUN PRKAA2 PYY UCP3 TNFRSF1A ACSS1 INSR SESN2 LIF SP1 CPE LEP SMAD1 EHMT1 PPARG GATA2 YY1 IRF1 UCP2 AKT1 NRIP1 FNDC5 INS NR1D1 LRPPRC POMC FTO GJA1 PPARGC1A IRS1 CRK BMP2 NTRK1 PPARA SHC1 RETN IRF4 EBF1 NMS NGF NMU APLNR IL6

Column: 41598_2022_Article_11317.nxml--Known-BAT_genes
Caption: BAT inside the connectome, leaving a final list of 107 candidate genes (Tables 1, **2**)  List of BAT candidates, along with information about their expression in two microarray studies analyzing BAT biopsies15,16. 1 = Above the 95th percentile of gene expression in any of the two studies; 0 = Below the 95th percentile of gene expression in both studies. See Supplementary Appendix S1 for full gene namesACHEACKR3ACOX1ADRA2BADRA2CALAS1APPARHGDIBBMP5C10orf10CCL20CCL21CCL25CCL27CCL28CDC16CDK19CDKN1BCHD7CHD9CITED2CNR2CXCL9DMTF1ERBB2F2FCER1AFCER1GFKBP1AFN1FPR1FPR2FPR3GAB1GAB2GALR1GALR2GALR3GLIPR1GNAI1GNAI3GNG2GTF2F1HNF4AHNF4GHRH3HRH4HSF2HYLS1IGFBP1IGFBP7IL12RB1IL2RAIL2RBIL4RIL6RIL6STIRF2IRF3IRF5IRF6IRF7ITGAVKRT17KRT5LPAR2ME1MED13LMGPMTNR1AMTNR1BNKX2-5NPY2RNR1D2NR3C1NR5A1P2RY4PELP1PLAURPRKAG1PRKAG2PTPN11PTPRARORARORBRORCSMAD7SMAD9SMARCE1SMURF1SORBS1SOSTDC1SP3SRA1STC1SYT5TAS2R1TAS2R16TAS2R3TAS2R39TAS2R4TAS2R5TGS1TOMM20TRIP6UBE2D1UTRN
Genes (61): PPARA FST PPARG NR1D1 SMAD1 JUN APLNR INSR UCP2 AKT1 PPARGC1A EHMT1 G0S2 SESN2 BMP7 FTO TNFRSF1A LIF UCP3 NGF YY1 EBF1 PYY CNR1 ADRA2A SMAD4 NMU POMC NTRK1 CAV1 RETN IL6 SHC1 CRK GHRL CIDEA GJA1 IRF4 PRKAA2 BMP2 MTOR IL2RG NPY IRS1 IRF1 UCP1 NRIP1 SIRT3 NRF1 SP1 FNDC5 PTGS2 ACSS1 GATA2 LEP CPE IGF1R LRPPRC INS NMS PRKAA1

Column: 41598_2022_Article_11317.nxml--BAT_candidates
Genes (107): HYLS1 MTNR1B DEPP1 CCL20 CNR2 IRF2 TOMM20 GTF2F1 GALR2 FCER1G RORC IGFBP1 CHD7 GALR1 KRT17 IL4R ITGAV ACKR3 CDC16 FPR1 SORBS1 MTNR1A STC1 ME1 GAB1 IRF6 IL12RB1 ERBB2 DMTF1 CHD9 TGS1 SP3 HSF2 BMP5 HNF4G KRT5 IGFBP7 NR5A1 GALR3 GNG2 ACOX1 CCL27 PTPN11 CCL28 UTRN NR1D2 GAB2 P2RY4 IRF5 CXCL9 UBE2D1 FKBP1A GNAI3 CDKN1B APP NR3C1 TAS2R4 FPR3 F2 SOSTDC1 CCL21 IL2RB GLIPR1 SMURF1 ACHE PRKAG2 RORB IL6R SMAD7 NPY2R MED13L PRKAG1 TAS2R1 CDK19 FN1 IRF7 TAS2R39 FPR2 PTPRA ALAS1 PLAUR TAS2R16 RORA TRIP6 MGP LPAR2 NKX2-5 CITED2 CCL25 SMAD9 SMARCE1 ARHGDIB IL2RA SYT5 SRA1 TAS2R5 HNF4A HRH3 IL6ST IRF3 PELP1 ADRA2C ADRA2B HRH4 GNAI1 FCER1A TAS2R3
